Paper: PMC9730243
Gene lists read by software from the paper's tables and supplementary files (Rummagene). Names were converted to human gene symbols, whatever the organism studied; row order is not kept.

Column: fmicb-13-1052917.nxml--Name
Caption: Taq™ II (#RR820A; Takara Bio Inc., Shiga, Japan). The primer sequence is shown in **Table 1**  qPCR primer sequencesGAPDHCXCL8CXCL9CXCL10CXCL11
Genes (5): CXCL10, CXCL11, CXCL8, CXCL9, GAPDH
